Gene lists read by software from the paper's tables and supplementary files (Rummagene). Names were converted to human gene symbols, whatever the organism studied; row order is not kept.

Genes (33): TNRC6C MDM2 ID1 AGO3 MAPK1 AGO1 E2F1 CDKN2D TFDP1 E2F3 TP53 AGO4 UBA52 ERF UBB E2F2 MDM4 RPS27A RB1 UBC SP1 ETS1 CDKN2A TNRC6A MOV10 TFDP2 MAPK3 TNRC6B ETS2 CDKN2B CDKN2C CDK6 CDK4
Column: Table1.XLSX-Table_S1-Supplementary_Table_1_The_lists_of_33_senescence_genes_used_for_comprehensive_analysis; Table1.XLSX-Table_S3-Supplementary_Table_3_The_summary_of_potential_biomarkers_for_senescence_genes_in_cancers; Table1.XLSX-Table_S8-Supplementary_Table_8_CTRP_drug_sensitivity_for_senescence_genes_in_cancers
Caption: Click here for additional data file

Genes (32): E2F2 ETS2 TNRC6A E2F3 TFDP1 ID1 CDK4 AGO3 ETS1 UBA52 CDKN2C AGO1 MDM4 MDM2 RB1 TP53 TFDP2 CDKN2A UBB RPS27A E2F1 TNRC6B MAPK1 AGO4 CDK6 MOV10 MAPK3 ERF CDKN2D SP1 UBC TNRC6C
Column: Table1.XLSX-Table_S4-Unnamed_1
Caption: Click here for additional data file

Genes (30): E2F2 ETS1 CDKN2C MOV10 TFDP1 MDM4 CDKN2D TNRC6C UBB RB1 TNRC6B CDK6 E2F1 ID1 TFDP2 TNRC6A MAPK1 CDK4 ETS2 UBC CDKN2A ERF UBA52 RPS27A E2F3 MDM2 MAPK3 CDKN2B TP53 SP1
Column: Table1.XLSX-Table_S5-Unnamed_1; Table1.XLSX-Table_S6-Unnamed_1
Caption: Click here for additional data file

Genes (32): E2F3 TNRC6A CDKN2D MDM4 CDK4 CDK6 UBC SP1 ETS1 AGO3 TFDP1 RPS27A TNRC6B MAPK1 E2F2 MDM2 TNRC6C MAPK3 AGO4 AGO1 E2F1 RB1 CDKN2C UBA52 ERF CDKN2B TP53 ID1 TFDP2 ETS2 MOV10 CDKN2A
Column: Table1.XLSX-Table_S7-Supplementary_Table_7_GDSC_drug_sensitivity_for_senescence_genes_in_cancers
Caption: Click here for additional data file

Paper: PMC9334796
